Paper: PMC12167932 (part 3 of 6)
Source: Rummagene, which extracts columns of genes from supplementary tables. Genes are given as human symbols even where the study used another organism, and not in the table's order.

Column: can-24-3023_supplementary_table_5_suppst5.xlsx-S5D-HGNC; can-24-3023_supplementary_table_5_suppst5.xlsx-S5D-HGNC_Unique
Genes (983): F11R, SLC44A4, FOXI1, ELOB, PLIN5, PARD6B, RPS5, KCTD9, APOBEC3C, ARHGEF39, NEURL1B, ZNF587, TUBA4A, CYP4F11, MIA, NCOA7, PPL, COPA, SCPEP1, MAGOHB, PLPPR3, LRRC73, CCNB1, NF2, GAREM1, SLC2A1, IGF2BP2, LETM1, SLC25A27, HSH2D, TSPAN5, RAB31, SLC19A2, PDE4B, PDE4C, MFSD2A, KRT15, CLDN1, GTF2H5, SLC4A11, RUNX3, GLIPR1, KCNK5, TMTC4, SRP9, HPN, GPR87, KCNH8, IL17RB, S100B, PACSIN2, FAT1, HAGH, NSD3, PDE1C, ADIPOR2, TLR2, WWP1, GRB2, DENND2C, TRABD2B, TNFSF13, SRM, LY6K, DSC2, ID4, TIGD2, ZFAND2B, DUSP7, NR2F6, PSENEN, NEK2, FAM81B, PTCHD1, DLK1, CEP131, ZNF300, RABEP1, KLF2, IL32, WDR86, NOSIP, GNL3, ARID5A, ST6GALNAC2, LPGAT1, PRKCI, SLC34A2, CIB3, BCL2, OFD1, HSD17B2, KCNK6, MMRN2, CCN6, APLP1, SLC18B1, MSRA, TMPRSS6, PDIA5, SEMA6A, ARHGAP26, CLDN10, CCDC9B, RRAS2, S100A9, GABRP, C15orf62, NKAPD1, SQSTM1, FOXQ1, SFRP1, ETHE1, S100A7, RPL21, MIDEAS, FUT8, B3GNT3, FSCN1, ADGRA3, C6orf141, PSAT1, PIERCE1, PLEKHA4, PDCD11, MUC20, ANXA8, PDIA4, CCNB1IP1, GPM6B, EIF3D, CRABP1, KRT81, MAPK8IP2, HPDL, PTK7, KLK8, SYAP1, FUCA1, ZNF703, SLC50A1, PSD3, HLA-DOB, KAT6B, SLC28A3, DOK5, TTC5, MELTF, RNF145, DCTN2, ARHGEF9, ANKRD35, PRC1, ADGRF1, DNAJB12, ZSWIM4, TMEM14A, AIF1L, CD3E, CD3D, NCK2, EPHB3, RNF103, PAIP2, SRARP, SLC27A5, ARL4C, PKIB, BASP1, PBK, GNRH1, DDX21, MMP7, ENTREP1, KLK5, SMIM22, ROBO3, SLC43A1, PPP1R14C, LCK, SGK1, PPP1CB, SCN1B, MICAL3, IL6, RNF183, ZPR1, ANGPTL4, ADGRE5, ACTR1B, ZNF202, LRP5, TNRC6C, CCDC88C, IL6ST, GGPS1, ROPN1B, TRIM37, GPHRA, JPT2, TTC21B, CERS6, COX7A1, COG1, LIPH, COL9A3, NEBL, NCAM1, ENTPD5, NR2E3, NUAK2, KRT5, TGIF1, SLPI, GDF15, TLE4, POTEE, MAML2, HAGHL, FAM13A, TSLP, GCOM1, OSBPL3, PRRT2, ZNF428, FBLIM1, DNAJA4, SAA1, DSC3, CANT1, TANK, SLC39A6, DYNLL2, IL36R, DTNB, PAK3, MAP4K3, RAB11FIP1, RGS2, CEP85, PKP1, CELSR2, SLC25A37, MCTP2, GASK1B, RCAN1, TP53I3, SMOC2, SORD, TPM3, C20orf204, GLIPR2, NCALD, EVA1A, UBE2E3, ZSCAN1, PRRG2, DDHD2, SLC27A3, CDK6, ZNF334, TLNRD1, SLC2A11, MXI1, ZFTA, GMPR, CKS2, IL34, ERLIN2, MPHOSPH9, CXCL16, BBOF1, PIGX, CDC42EP1, SOSTDC1, KIT, COPS9, H1-2, PSAP, GRAMD1C, RAB11FIP4, KIAA0040, RPS7, IL1B, CD247, SPHK1, TNFRSF11A, DCPH1, C20orf96, PTPRZ1, ALDH1A3, TMED7, GSC, SOD2, ROPN1L, ULBP3, KIF7, PPP1R13L, PCDH9, PRKX, TGFA, TMPRSS13, WFS1, STAC2, STEAP3, TNFRSF19, KIAA2012, SPATA24, CWC15, CXXC5, LIPG, ADSL, RPL18A, CPAMD8, VAV2, ZNF609, RBP4, KRT6A, RELL1, TLR1, DDX18, MINDY1, H1-1, AXIN2, JAGN1, MAPKAPK3, ST6GALNAC5, SOX12, FOXJ1, ATP6AP1, IKZF1, RBM23, ITPRIPL1, SUB1, H2AJ, ELF3, DTL, ZFAND3, SIAH2, PYGB, SFT2D2, STOX1, ZNF217, CPEB4, SBF1, IL17RE, CP, VDR, TRIB3, RPL13, TCF7L1, EIF3L, COX6C, XPNPEP1, TRIM36, CSTF1, ANKRD50, NLRX1, KIFC3, ARL3, RIIAD1, KANK1, WNK2, STAC, NTRK2, COMMD4, TAX1BP3, ZMYND15, TPPP3, CCDC170, BCL9, NOB1, SAA2, SRSF8, CD2, TNFSF15, FAM162A, MXD1, SDHD, TCEAL1, SLC1A2, DYNLT3, CHI3L2, CYP39A1, TAF1D, CA13, KCNC4, NPM2, TACO1, CDHR3, ROGDI, DOK1, KRT6B, MRAS, PPP1R1A, SMG7, MALL, GPRIN2, SRPK2, URGCP, ACOT4, GTSF1, ATG2A, SYCE1L, PTP4A2, RET, HSPA5, FZD3, MESP1, CNGA1, RPL29, NTN4, GLRX, DAB2IP, BRI3BP, C5orf46, NAB1, PIK3CD, NFRKB, F7, ITGB6, SELENOI, HOXA5, UBE2T, SLFN13, BCL11A, CXADR, SLC27A2, GNG7, SEMA3B, TRIM2, TLE2, FLYWCH2, CEP250, MRPS30, CHTOP, KHDRBS3, AMZ1, TEKT5, SPTBN2, FGFR3, KCTD21, IRX2, MSMO1, PLD2, RPS13, BCL11B, MREG, AKAP5, RNF207, TRDMT1, TYW2, UGCG, ZBTB41, FAM174A, ERICH5, BUB3, GLA, IRF1, TENT5B, RRAGD, EIF3G, TNFRSF21, SIRPA, CPA4, VGLL1, IL17RC, IRX1, TNIK, DNAJB4, CA6, SOX10, ESRRA, PPA1, LSM14B, HMBS, ATG16L2, ATP13A4, PMAIP1, VEPH1, KCNE4, MORF4L2, TSNAX, EEF1B2, TESMIN, WWTR1, SGK3, MEIOC, ARL4A, NRIP1, PELI1, ARTN, CLUH, LEF1, ABHD16A, CCDC74A, ZNF440, RAE1, YPEL2, PFKP, UGDH, IFNAR2, EXTL3, EHF, GBGT1, SMCO4, EYA2, CHKA, UBXN1, SOS2, PDHX, TAGAP, EML4, PAWR, DHX32, MISP, CARD9, SYNGR1, DRC10, GFPT1, CHD9, ZNF92, ARRDC2, RPL6, TTYH1, C1orf116, TMBIM1, BCL3, RNPEP, SAA4, HS3ST4, YOD1, CEP43, BAG4, BCL2L10, ZNF133, ZNF281, LIF, CXCL3, FUT3, KIF22, ELAVL2, ZNF667, PADI2, NCMAP, GRAMD2A, ATP5MG, SLC6A14, CRYAB, WDR13, PHGDH, CLGN, C5AR2, DPH2, EXOC2, ZBTB10, SVIL, SNRNP25, IL22RA2, BLVRA, PDE9A, MPHOSPH6, TTC22, ELP2, NIPAL1, FDXR, CDH3, DNAAF1, VWA5A, CDC42BPG, WDR91, COX20, AGR2, MICOS10, PRICKLE1, CFAP90, FOLR1, STEAP4, DEFB1, TMPO, SERPINA1, RPS8, APP, APBA1, THADA, COX17, DPYD, KRT17, IMPDH2, PIGT, ATXN7, PPP2R3A, HOXA4, KRT7, ANKRD36C, AP1B1, PCNA, SOX11, BHLHE40, LKAAEAR1, PI3, KLHL21, SUCO, RETREG1, CRISP3, LCN2, LIMK2, RAB40B, HSPB1, ARAP2, FZD1, ZNF883, AQP5, HS3ST1, PPM1J, RIN2, ST3GAL6, DAPK2, CELF2, RAP1GDS1, DARS1, RNF150, BHLHE41, HPS1, PRDM4, TMEM63B, FGFBP1, C3orf52, STX19, NAT1, ETV4, TSPAN13, MAD2L1BP, RARRES1, RIMS3, TMEM71, GLB1L2, SMPD3, MPZL2, ENO1, TSEN15, STMND1, PLPP5, BACH2, WDR74, SCMH1, FUT6, JRKL, IGFBP2, REXO2, MAP7, KBTBD6, PLB1, RPS27A, MAGED2, PGBD1, PYGO2, RPL4, SLC5A1, POU2F3, ITPK1, RGN, CALML3, SERPINB3, GNA13, ZW10, GIMAP8, RPS25, STARD10, SAMD4A, CEP164, P4HTM, HNRNPU, ERGIC1, ZMYND10, SLC39A8, ST8SIA1, ZNF677, EIF4A1, PRR15, SYNM, PCBP4, ARID4B, LOXL4, RPSA, YBX1, GBP2, TNNT1, ARFGEF2, SLC22A5, GOT2, NIPAL3, FAU, MDM2, CMTM7, ZMAT3, ZNF707, FSIP1, CD163L1, MEIS2, TIPARP, NGRN, LHPP, PDZK1IP1, KIF1B, CORO1A, KCNN4, CAPS, RABGGTA, IFI27L2, PRKCA, TBC1D13, WWC1, MACROH2A1, PROM1, DUSP2, NOL12, RALGPS2, DENND2B, FAHD2A, LONRF3, PABIR2, HPS5, FABP7, SS18L1, SELENOT, ALG8, SLC2A12, ETV6, ACADVL, KLK10, POLR3K, RPL32, ELOVL2, ODC1, SAR1A, NPEPL1, SLC13A2, C18orf32, CBFA2T3, XDH, METTL2A, ADCY1, CENPU, RASAL1, THSD4, KCNK2, CENPF, ASS1, FRAT2, LRP6, GREP1, EVL, MICALL1, RPS4X, COPB2, PABPC1, APCDD1, BCAS4, CXCL1, TBL2, MUC12, KLK7, UBL5, CFAP144, LY75, SPAG17, CTSV, ISOC1, AURKA, FAM20C, ANO8, ARL6IP1, NPY1R, NCCRP1, SLC2A4RG, CCDC82, PRSS27, CFAP276, AK5, SLC1A1, TUBA3D, KRT23, UGT8, PHB2, RAB9A, ATP5IF1, INHA, CHST9, ZG16B, FUOM, SPEG, ARHGEF28, CRIP1, MTHFR, KLF5, ATL1, CXCL13, SUN2, NALCN, CLIP4, TGFB2, STAT5B, MFAP3L, SETD1A, TMCO4, FAM171A1, GRAMD2B, CXCL6, DESI1, MEGF9, YIPF6, ASH2L, STBD1, PPP1R1B, FZD7, SARS2, MRPL41, TMEM123, IFT22, KIF19, TK1, ATP6AP2, BDKRB2, SWI5, TJP2, PES1, FBXW7, SNX24, SMC5, C1orf53, CFAP68, HSPA13, KARS1, PLEKHF1, RPL15, APCDD1L, NAA60, KDM5B, ANXA1, RBM7, EI24, FKBP3, EDEM3, CX3CL1, ZNF552, AGBL4, KIF12, ENSA, SMAGP, KCNMB4, PODNL1, SGPP2, BTG2, C17orf58, TCEAL4, CLTRN, TMPRSS2, CELSR1, FKBP4, ERH, ZNF608, ZSCAN32, C6orf15, KDM4B, CD46, NBPF1, ECT2, AMFR, C1RL, HAPLN3, C11orf91, HOXA7, RINL, CCDC9, CHCHD10, LYN, SLC27A1, NANOS1, GPR12, PLEKHM1, LOXL1, CFLAR, CST3, SLC16A6, AK6, DAPP1, GLS, TIMM17A, KLK6, RPL5, SMIM14, TRPV6, GSTA1, UCK2, NFIB, UGP2, IER3IP1, ZNF627, LMO4, ECI1, CERS2, ADORA2B, SLC5A6, FDCSP, RIPK4, BBOX1, DIO1, NDRG2, LAD1, MRE11, CXCL2, DEGS2, ARID3A, GPRC5A, CMPK1, PTPN14, FERMT1, ZNF750, PCK2, PET100, DTD1, CATSPERB, SLC9A7, ETV5, CBL, CASP4, RAP1GAP2, ARID5B, BDH2, SOX8, MBOAT7, IRF2BPL, FNBP1, KCNC3, C6orf52, TBC1D9, BCAS1, EPS15L1, RGS16, GNS, PLA2R1, MZB1, LXN, INAFM2, EFNA5, CBY1, EIF2AK1, GATA3, ABAT, HSD17B7, HSD17B6, VSNL1, NOCT, TGM1, FAM76B, HSPA6, ACBD6, SELENOS, ADNP, TENT4B, NDUFAF6, KCNG1, BORA, CHI3L1, RASGEF1B, FAS, MEF2D, CA3, YAP1, MUC16, GLUL, VPS51, KCTD14, SQLE, COTL1, NUDT16L1, SERPINA6, TRIM29, STUM, CCDC6, PTPN2, PRR11

Column: can-24-3023_supplementary_table_5_suppst5.xlsx-S5F-Ensembl
Genes (499): APBB1, ANKRD35, MRPS30, ZWINT, SUCLG1, RRM2, LMO3, TSPAN13, INPP5J, MKNK2, ZNF677, MCRIP2, HSPB1, TMT1A, RPL15, SLFN13, KYNU, RBM23, GPC1, EDN1, SLC41A3, BCAT2, LMNB1, ARID5A, FXYD3, HAGH, PIM1, C22orf39, SAMD4A, SLC27A3, DOCK8, RNF213, BCL2L2, TINAGL1, MAK, MAP3K5, STARD10, BMPR1B, RHBDL3, GGA2, KIAA1671, CYP7B1, GRAMD2A, PAPSS2, EIF3D, CXCL2, SUB1, LIMCH1, C20orf204, AQP5, NMT2, SHC1, TLR2, CCN6, IFNGR2, NDUFA2, YAP1, TUBA1B, PET100, SLC26A3, FBLIM1, FAT1, MSRA, CAB39L, WNT5A, RPL4, NCK2, RGN, LOC441239, EEF1G, ADGRL3, VPS51, SPA17, BDH2, RAB11B, HSD17B14, TMEM63B, NUF2, ZNF300, RABL2B, RNF128, ECI1, MRPL14, PKP2, AIFM3, ACADVL, RPL6, TPM3, LY6D, SLC1A2, RILPL2, NDRG2, RALGPS2, UBXN1, HMGCS2, MYO1B, SYT1, EFS, BPGM, PCLAF, TMEM220, RPL5, CXCL6, TMEM60, SEPTIN6, IRX1, RRAS2, SEMA3C, H2BC5, NEURL1, CDT1, PIK3C2G, LHPP, COPE, SQSTM1, GABRB3, RBM7, FGG, RAB15, UBE2E3, NEK10, IL20RA, SIAH2, ARID5B, TMEM232, SORL1, DDX10, RDX, RPL32, PUS3, SLC17A9, EPB41L3, NPM2, TTC23, DIO2, FYB2, NOSIP, LEF1, INHBB, ATP6AP2, ADIPOR1, JRKL, KIFC1, CYP4F22, SPRING1, LINGO1, SYNGR1, FAM76B, NAALADL2, GDF15, SLC9A7, FGFR3, WSB1, EPB41L4B, AURKA, ATP6AP1, PACSIN2, NME4, EIF3L, SFMBT2, S100A13, ATG2A, SLC28A3, SREBF1, MAP7, SDHD, TRIM47, CXXC5, CACNB4, BICDL1, ADAMTS8, ESRRA, UBE2I, SUN2, CX3CL1, LYSMD4, ZNF608, ISOC2, SGSM3, SKA2, MICAL3, SEMA3E, SERTAD4, ARHGAP40, C16orf86, SLFN12, SUPT4H1, WWC3, GLB1L2, RASL10A, POLR2L, MPZL2, RANBP3L, PPP2R5B, NF2, TRADD, ALB, REXO2, EIF2B5, RAB3A, CRABP1, UBAP2L, NRXN1, MZB1, ANGPTL4, AP3S2, ARL1, CCND1, MICOS10, TAF1D, WDR74, RPS6KA3, LPCAT1, MAP4K3, LY6K, STUB1, NCALD, ECM1, CXCL1, TTC22, RIN2, MPHOSPH6, ELOB, HOXA7, NUP35, NXPE3, KIF13B, MXD1, NDUFA7, AJUBA, NOTCH3, CENPK, ZDHHC6, RPS27A, AMIGO2, KAT6B, TRIOBP, DSC2, NRCAM, FZD1, PPIL2, MZT2B, CFAP68, ANTKMT, LFNG, EVA1A, AHCY, MUC4, JTB, TSEN54, SMIM22, FNDC4, METTL26, CDK1, TBCA, HSH2D, NLRX1, HSD17B2, UBE2T, KRT23, S100A8, TPM1, KIT, ATL1, AK5, SRSF8, PHF5A, SMG8, BCL11A, CLSPN, MYO10, RGS9, COX6C, PITPNB, NNMT, EEF1B2, FTO, TRIP13, FAM13A, SLC44A4, TSLP, ZNF202, TMEM123, ROBO3, MAD2L1, MBOAT7, MICALL2, DNMBP, DARS1, GFOD2, ATP11B, POLR3K, SLC19A2, UGCG, NUAK2, HOXA9, SCPEP1, CEP131, TMEM135, SNRNP25, PPP1R13L, LLGL2, LPAR6, CWC15, HCAR2, CCDC82, KCNC3, TNFRSF19, ACSM3, MAFB, TDRP, TNFAIP8, TTC32, RETREG1, TP53I3, C11orf52, LAMTOR2, DEFB1, CSE1L, CSPP1, SEPTIN9, UPK3A, NAV1, CENPF, MED13L, WWTR1, CNN3, LSM14B, GM2A, ACSL5, NUSAP1, PTTG1, MINDY1, CUX2, ANO6, MZT2A, USB1, PRSS23, RPS4X, RPS25, GINS2, NR2F6, APLF, ACBD6, SLC20A1, ATP5MG, PROM1, GGA1, RTCB, GATA3, RET, TAF7, SC5D, DBP, NUFIP1, RPS5, RRAD, PLOD2, ATP13A4, ARTN, H2AJ, GLTP, ANO7, BUD13, HINFP, PDLIM1, ABLIM1, UBE2C, MICALL1, GRPR, PDCD11, SAMD9, SMCO4, NCAM1, PPP1R1A, XDH, ZNF728, PRXL2C, PLPP5, ITPRID2, NME3, CFAP20DC, SLC25A22, DDX18, MGME1, APOL4, TCEA3, THYN1, BASP1, RPL18A, CDKL5, TNRC6B, VWA5A, SOX12, PHEX, MRPS34, TMEM218, RAP1GAP2, STAT5A, SBSPON, TMEM45B, HAGHL, CD58, CENPU, CUTC, GPRIN3, RNF183, C13orf46, AP2A1, C1orf53, DTNB, FAM162A, APOBEC3C, ATP6V0C, RPS7, AGR2, GASK1B, EFHD2, MYO9A, TUT1, SUCO, EIF4EBP3, LONRF2, MAML2, SEMA3B, TM4SF18, CFLAR, ISOC1, LIMK2, MST1R, HCAR1, CLDN8, STAT5B, SNX24, ANAPC11, MSANTD4, TYMS, CBFA2T3, KBTBD3, ARL2, UBTD1, KCNMA1, COMMD2, IRX2, H2AZ1, ACOT7, ZNF587, NTN4, H1-2, GRAMD2B, TAX1BP3, BSPRY, GREB1L, H2BC4, SOS2, BIRC5, BKGD, ARHGAP11A, PGC, LGALS3BP, NFIB, DPH2, TFAP2B, KCTD14, WDR13, CALML3, MTHFD2L, TFF3, MYBPC1, BCAS1, MISP, STN1, S100P, LRRN3, CMTM7, ANP32A, S100A9, ZNF552, SHISA6, TMC5, PICK1, ZBTB44, DOCK5, USP35, NIBAN2, TIMP2, RPUSD4, DIXDC1, CCNB1IP1, FAM50A, ATP8A2, ST8SIA1, EHF, SCN1B, WWC2, TRIM29, VGLL4, UBE2H, SRM

Column: can-24-3023_supplementary_table_5_suppst5.xlsx-S5F-HGNC; can-24-3023_supplementary_table_5_suppst5.xlsx-S5F-HGNC_Unique
Genes (498): MAK, MICAL3, LIMK2, HAGHL, SYT1, LRRN3, NCK2, DIXDC1, TTC23, LPCAT1, BUD13, SLC19A2, BCAS1, SLC44A4, RPL32, PACSIN2, PIK3C2G, RBM7, TRIP13, RRAS2, BICDL1, UBE2C, ATP6AP2, KCNMA1, UBE2H, S100A9, BMPR1B, TLR2, MAD2L1, SHISA6, GFOD2, MGME1, SDHD, MUC4, SCN1B, C22orf39, ACSL5, NCALD, AGR2, DARS1, PLOD2, SNX24, GRAMD2A, RASL10A, SLFN13, DDX18, UBXN1, WDR13, POLR3K, NPM2, MBOAT7, GPRIN3, NRCAM, NMT2, PROM1, BPGM, MTHFD2L, APOL4, RRM2, CCNB1IP1, ATP6AP1, NOSIP, SUB1, EEF1B2, CDK1, ANO7, ARID5B, SUCLG1, MYO9A, SIAH2, TNFRSF19, KAT6B, DOCK8, ZNF677, CXCL1, CNN3, LGALS3BP, NIBAN2, C11orf52, GLTP, AMIGO2, MYO1B, FXYD3, SGSM3, CWC15, SUN2, GRPR, MISP, SQSTM1, PPIL2, DSC2, KCTD14, DEFB1, HCAR2, ABLIM1, RRAD, TP53I3, ARL2, CUX2, NUFIP1, DOCK5, EHF, SMCO4, CACNB4, CDT1, RPS27A, MAP4K3, HSD17B2, KIFC1, SMG8, KIF13B, SEMA3E, S100A8, TSEN54, CFAP68, CCND1, SERTAD4, HOXA9, ADIPOR1, TRIM29, PPP1R1A, AP3S2, CXXC5, RPS25, LIMCH1, AQP5, H2AJ, ACSM3, SFMBT2, IRX1, VWA5A, BDH2, RETREG1, RILPL2, ZDHHC6, ZBTB44, MICOS10, SLC20A1, HOXA7, LMNB1, XDH, CXCL6, LY6K, MXD1, EPB41L4B, MKNK2, CCDC82, PIM1, C1orf53, BIRC5, PTTG1, UBE2I, TCEA3, FAT1, SYNGR1, SRM, METTL26, EIF2B5, FAM76B, LONRF2, TPM3, EFHD2, BASP1, TUBA1B, H2BC5, SLC27A3, NR2F6, CUTC, PICK1, SRSF8, RPL18A, RPS7, CCN6, JTB, TFAP2B, FBLIM1, FTO, CRABP1, CYP4F22, DPH2, KYNU, ATP8A2, MRPL14, GABRB3, ARL1, TAF1D, STAT5A, ISOC1, SEPTIN6, SLC28A3, MICALL1, APBB1, FAM13A, SEMA3C, LINGO1, SLC1A2, APOBEC3C, COMMD2, SLC17A9, NME4, RPS5, GINS2, PPP2R5B, ATL1, TRIOBP, INPP5J, VPS51, NDUFA7, RNF213, ANKRD35, SUPT4H1, MPHOSPH6, SREBF1, MPZL2, NXPE3, ANAPC11, CLSPN, GRAMD2B, TMT1A, HCAR1, TMEM135, WNT5A, LHPP, TM4SF18, WWC2, FGFR3, STUB1, CALML3, CAB39L, RANBP3L, ZNF202, TIMP2, EEF1G, NRXN1, RAB3A, ATP5MG, RAP1GAP2, NNMT, RPS6KA3, KIAA1671, CYP7B1, STAT5B, JRKL, TMEM45B, MYBPC1, CDKL5, TMEM63B, CBFA2T3, SKA2, PAPSS2, C20orf204, PKP2, TMEM220, NAV1, RPS4X, HSH2D, GGA1, LSM14B, ACOT7, PCLAF, WWC3, ROBO3, TSLP, NFIB, WDR74, ZNF300, RAB11B, RIN2, BCAT2, NAALADL2, PGC, SLC9A7, CFLAR, TSPAN13, SHC1, NUSAP1, UPK3A, GGA2, TPM1, REXO2, MYO10, ATG2A, SC5D, H2AZ1, ITPRID2, LLGL2, TTC32, SAMD9, DIO2, TYMS, HSD17B14, ANO6, MRPS30, MZT2A, PRSS23, BSPRY, GLB1L2, CENPF, GASK1B, COPE, SAMD4A, NUP35, EPB41L3, LYSMD4, RALGPS2, IL20RA, TBCA, RPL4, FAM50A, DDX10, PITPNB, C16orf86, HMGCS2, BCL11A, AHCY, POLR2L, RTCB, PET100, TFF3, ZNF587, ZNF552, ANTKMT, NLRX1, IFNGR2, MSANTD4, USB1, SLC25A22, SNRNP25, THYN1, EIF3L, CENPU, EIF3D, RET, UBE2E3, ARHGAP11A, TMC5, MRPS34, FAM162A, SOS2, RHBDL3, PPP1R13L, MED13L, CD58, MINDY1, ARID5A, TMEM123, UBE2T, ELOB, CEP131, ACADVL, NUAK2, PLPP5, ZNF728, LAMTOR2, ATP11B, TAF7, UGCG, MAFB, ECI1, SBSPON, ADAMTS8, STN1, TDRP, CXCL2, NOTCH3, TTC22, LMO3, EFS, FYB2, RAB15, ECM1, TAX1BP3, FNDC4, MAP7, RPUSD4, CMTM7, NEK10, RNF183, TMEM232, SPA17, AJUBA, ST8SIA1, KCNC3, MSRA, GREB1L, NME3, PDLIM1, S100A13, STARD10, PRXL2C, SLC41A3, MAML2, APLF, SPRING1, NCAM1, COX6C, LEF1, LPAR6, CFAP20DC, NEURL1, ARTN, AIFM3, TMEM60, CSE1L, RABL2B, INHBB, TINAGL1, IRX2, NF2, CX3CL1, SMIM22, TRIM47, RDX, ZNF883, ANP32A, HSPB1, TRADD, TMEM218, BKGD, ALB, ADGRL3, RGS9, GPC1, PDCD11, USP35, MCRIP2, TNRC6B, YAP1, ISOC2, MAP3K5, TUT1, GDF15, DTNB, RGN, DNMBP, HINFP, NUF2, NDUFA2, ATP13A4, ANGPTL4, RBM23, MST1R, UBTD1, C13orf46, AK5, NTN4, UBAP2L, ESRRA, KIT, MZB1, GM2A, KBTBD3, EIF4EBP3, ZNF608, CENPK, KRT23, VGLL4, PHEX, EVA1A, CLDN8, SEPTIN9, EDN1, WWTR1, SOX12, SEMA3B, FZD1, CSPP1, LFNG, SLC26A3, MZT2B, SORL1, HAGH, SUCO, FGG, PUS3, S100P, RPL6, RPL15, RPL5, RNF128, DBP, LY6D, AP2A1, GATA3, PHF5A, ZWINT, ARHGAP40, TNFAIP8, NDRG2, MICALL2, ACBD6, AURKA, WSB1, SCPEP1, ATP6V0C, H1-2, BCL2L2, SLFN12

Column: can-24-3023_supplementary_table_6_suppst6.xlsx-S6D-Ensembl
Genes (69): CCDC74A, ALG8, OGFR, C20orf204, PLPPR3, UBE2E3, MAML2, MICOS10, NPY1R, TESMIN, DCPH1, DCD, RTF2, NADSYN1, PRSS23, ANAPC11, MZT2B, PLIN5, HSPB1, TRIM37, BASP1, LCN2, TMPRSS6, RPL6, RPL5, NAT1, MRPS30, KIF12, H2AJ, COX6C, CEP43, SUB1, CDKN1B, SIAH2, SUSD3, ADCY1, ETNK2, MIDEAS, TCEAL4, CENPX, PIGT, BHLHE40, GASK1B, TMEM150C, COPS9, TOP2A, GLA, STARD10, NR2E3, ISOC1, KDM4B, FAM162A, GATA3, TPRG1, PKIB, MBOAT7, CERS6, HPN, H1-5, MAGED2, RALGPS2, TFF3, NLRP3, LYZ, CKS2, MMP7, SRARP, SCAND1, GRINA

Column: can-24-3023_supplementary_table_6_suppst6.xlsx-S6D-HGNC; can-24-3023_supplementary_table_6_suppst6.xlsx-S6D-HGNC_Unique
Genes (70): TMPRSS6, HPN, KDM4B, CCDC74A, ANAPC11, ALG8, HSPB1, BHLHE40, NPY1R, COPS9, DCPH1, NPEPL1, TESMIN, ISOC1, KIF12, GATA3, GASK1B, MAML2, RPL6, DCD, NAT1, MICOS10, ADCY1, COX6C, TCEAL4, OGFR, SIAH2, MIDEAS, STARD10, NADSYN1, TRIM37, CERS6, RPL5, MRPS30, SUB1, GRINA, CEP43, PKIB, TOP2A, SCAND1, CENPX, H2AJ, NR2E3, MAGED2, LCN2, SUSD3, TMEM150C, BASP1, PRSS23, UBE2E3, H1-5, LYZ, PLPPR3, CDKN1B, TPRG1, TFF3, MZT2B, MBOAT7, C20orf204, GLA, RALGPS2, RTF2, CKS2, SRARP, FAM162A, ETNK2, MMP7, PIGT, PLIN5, NLRP3

Column: can-24-3023_supplementary_table_6_suppst6.xlsx-S6E-Ensembl
Genes (330): ZDHHC2, TNFRSF10D, VIM, AREG, SERPINA3, ZNF707, NOVA1, LAD1, DIXDC1, NCAM2, RAB30, DLC1, PFDN2, CLSTN2, CAPG, ARL8A, KIFC2, IL20, H1-2, TGFB3, ACBD3, TMEM150C, EFHD1, GPR157, ENO1, ZYG11A, ATAD3B, CWC25, PLAAT4, RABEP1, NOS1AP, LRP2, AIG1, DSC2, PIP4K2B, NXNL2, PPP5C, SLC1A5, SLC16A1, IGF1R, SVIL, CCDC74A, MLLT6, PGR, RAD23B, CCL5, PLPPR3, EVA1B, RPL23, STX6, FGD3, ZNF385B, GFRA1, JDP2, TPM2, SERPING1, GNG2, DCN, MRPL55, ARF1, PGD, PRDX6, CDKN2A, PMAIP1, TIMP1, SLC39A6, ACAP3, EPHB3, FOXC1, STEAP2, SUSD3, NCOA7, CCT3, PSMB4, CIRBP, MBTD1, IFI27L2, SLC26A3, PSPH, PMP22, PALMD, ADIPOR1, DPYD, TUBA1C, ADAM15, UTRN, SERPINA1, B2M, MTFR1, GSTO1, COA6, IRF1, MSN, SOCS3, NPLOC4, MBP, ERBB4, TRPV6, IFITM2, SOCS7, SUCLG2, ATAT1, PCMTD1, MEX3A, TINAGL1, HMGCS1, PDE4A, ACOX1, PREX1, S100A11, VLDLR, COXFA4L3, CBX3, SCUBE2, IL6ST, GOLPH3, FSTL1, MVB12A, CFD, PDCD5, EREG, C5AR2, PGGHG, CELF2, H4C8, CST3, SQLE, MED25, HERPUD1, KCNE4, COPG1, NT5DC1, SDE2, RAI2, IGFBP4, CFB, PSMD11, MOSPD1, APOE, ALOX5, ESRP1, CYBRD1, TNF, CTNNBIP1, DACH1, TM4SF18, STC1, NAT9, PSMB3, TTLL4, FDPS, HDGFL3, IL20RA, STC2, CTSZ, INAVA, VSIG2, BZW2, BTG2, EPRS1, TOB1, SLC7A2, CNOT8, AK5, PPIA, TMEM147, TTN, AKIRIN2, IRF2BP2, SOX9, DAAM1, MVD, NINJ1, PRRC1, RBBP5, ACTA2, PDZD2, RCN1, HDAC2, AKR1A1, LASP1, LUM, FHL2, ACP5, MORC4, C1orf198, WFDC2, PRSS23, TAF13, RGS1, F11R, DVL1, YBX1, MT1M, KDM5B, SLC10A3, EPB41L2, CSTB, NECAP2, TMC6, ACADS, ENY2, SPAG9, LRP1, ZNF750, LLGL2, BCL2, ZNF207, SEC61G, ZBTB35, SCD, LAMA3, BATF, SEC31A, TFF1, MX2, RAMP2, RGS2, PODXL2, TARS1, B3GNT5, THSD4, SLC2A3, HILPDA, ST8SIA6, RPS27L, ZNF706, GNG10, RANBP9, DBNDD2, PLAT, RARRES1, COL4A1, FABP4, CDKN2B, SRSF5, PGAP3, GOLM1, GAMT, RNASE4, BRIX1, FCGRT, ZNF440, PRDX1, KDM7A, HMGCR, CCDC121, PGM3, IFI16, FTO, DEDD, FAM3B, RNF44, RERG, RAB3GAP2, PLEKHA4, TECR, JUP, GREB1, RIT1, CHSY1, CPNE3, EIF3F, GPI, DCDC2, ELOVL2, STON2, CDCA7L, GPCPD1, TMEM35B, FOXP4, PLGRKT, ESR1, SLC4A7, GFUS, CAMK2D, NRIP1, NOSTRIN, DEGS1, MTDH, APLP2, CCT6A, DOCK8, TUSC3, NCOR1, STOM, DHRS7B, SERPINA5, TMEM176B, SRPK1, TMEM176A, TMEM101, UQCRH, TAMALIN, CMTM7, TGFB1, TAGLN, HSD17B7, CCL2, FBP1, ENTPD2, CCL4, BROX, LRRC14, SRCIN1, ZBTB16, LRRC8B, CRIP2, ZMYND19, CCDC170, UBE2Z, YWHAZ, FUT8, MTA1, FBXO32, GNE, HLA-DQA1, IFITM3, TMEM26, ZNF662, TPBG, ANG, FASTKD4, PMM2, MSMO1, PI15, UQCRB, GNG12, POLR2K, CCT5

Column: can-24-3023_supplementary_table_6_suppst6.xlsx-S6E-HGNC; can-24-3023_supplementary_table_6_suppst6.xlsx-S6E-HGNC_Unique
Genes (331): ZNF385B, CWC25, FDPS, HMGCS1, TMEM147, PGR, APLP2, FGD3, SCUBE2, ALOX5, PI15, ZNF750, EPHB3, CCDC121, RAI2, UQCRH, LLGL2, FBP1, MX2, TMEM26, ENO1, ACTA2, FCGRT, NCAM2, BZW2, MOSPD1, CTSZ, SPAG9, CCT3, CDKN2B, ZMYND19, CYBRD1, RPL23, TGFB3, PDCD5, PDZD2, ST8SIA6, TARS1, ZBTB35, PLAAT4, TTLL4, LASP1, PLGRKT, BCL2, DHRS7B, PALMD, DACH1, ACBD3, ZNF440, DCN, CCT6A, MTA1, VIM, EPB41L2, RPS27L, NAT9, DSC2, PRDX6, IFI16, SERPING1, RAB3GAP2, SRSF5, FOXC1, SLC7A2, GREB1, KIFC2, MTFR1, PODXL2, H1-2, PLPPR3, IGFBP4, EVA1B, NT5DC1, DVL1, AREG, KDM5B, PRSS23, H4C8, SLC1A5, LRP1, SERPINA1, TRPV6, HMGCR, TTN, JDP2, CDKN2A, MORC4, GOLM1, EPRS1, CCDC170, SOCS3, IL20, WFDC2, NOSTRIN, NINJ1, NPLOC4, SLC2A3, RAMP2, PMAIP1, SVIL, LRRC14, DPYD, SEC31A, STOM, THSD4, TMEM150C, YBX1, TUBA1C, TGFB1, IL20RA, NOVA1, CLSTN2, GNG12, GPCPD1, CIRBP, LAMA3, DOCK8, DLC1, MT1M, PSMB3, BATF, ZNF707, CMTM7, TFF1, ZYG11A, CCL5, PREX1, IFI27L2, FBXO32, MLLT6, PMM2, RGS1, STC2, F11R, RANBP9, GNG2, PSMB4, FSTL1, CCDC74A, HDGFL3, ENTPD2, VLDLR, GSTO1, ARF1, IFITM2, COL4A1, CCL2, GFRA1, RAB30, FASTKD4, TNFRSF10D, GPR157, APOE, IRF2BP2, FOXP4, RAD23B, COXFA4L3, TAF13, PCMTD1, CFB, HSD17B7, TUSC3, ZNF662, TMEM176A, SDE2, HILPDA, LRP2, SLC10A3, CAPG, HLA-DQA1, EREG, ZDHHC2, TMC6, STC1, RBBP5, TMEM101, ELOVL2, TNF, CNOT8, STON2, ACAP3, TIMP1, TPBG, RIT1, RNF44, UBE2Z, SLC39A6, CRIP2, ESRP1, PPIA, ARL8A, PSPH, CDCA7L, ATAD3B, ENY2, EIF3F, SLC26A3, NCOA7, B3GNT5, LAD1, SLC16A1, SRPK1, MBP, INAVA, RGS2, PGD, FAM3B, NCOR1, MSMO1, ERBB4, DEDD, SERPINA3, CPNE3, CAMK2D, C5AR2, IL6ST, AKR1A1, SLC4A7, ADAM15, GFUS, FABP4, GAMT, NECAP2, SCD, ACP5, SRCIN1, CELF2, PLEKHA4, SOCS7, ATAT1, TMEM35B, ZBTB16, MSN, C1orf198, RCN1, IRF1, ANG, MRPL55, S100A11, NOS1AP, BRIX1, PRRC1, DAAM1, HDAC2, NRIP1, PLAT, GNE, HERPUD1, SEC61G, CTNNBIP1, CBX3, LUM, PDE4A, DCDC2, MVB12A, RERG, CFD, EFHD1, YWHAZ, FTO, MTDH, SOX9, SOD2, RNASE4, LRRC8B, TAMALIN, DEGS1, PRDX1, PIP4K2B, GPI, MVD, IGF1R, SUCLG2, SERPINA5, CCL4, MED25, B2M, ZNF706, SQLE, ADIPOR1, CHSY1, COA6, TECR, BTG2, SUSD3, KDM7A, GOLPH3, IFITM3, POLR2K, PSMD11, UQCRB, DIXDC1, FHL2, NXNL2, DBNDD2, UTRN, KCNE4, AKIRIN2, TMEM176B, ACOX1, RABEP1, MEX3A, CCT5, RARRES1, STEAP2, TM4SF18, AK5, STX6, ZNF207, PGM3, PGAP3, AIG1, PFDN2, BROX, VSIG2, TINAGL1, GNG10, CSTB, PPP5C, TOB1, COPG1, CST3, FUT8, JUP, TPM2, ACADS, PGGHG, TAGLN, MBTD1, PMP22, ESR1

Column: can-24-3023_supplementary_table_6_suppst6.xlsx-S6F-Ensembl; can-24-3023_supplementary_table_6_suppst6.xlsx-S6F-HGNC; can-24-3023_supplementary_table_6_suppst6.xlsx-S6F-HGNC_Unique
Genes (112): MLLT3, EZR, RPL18A, DUSP10, GATA3, LIMCH1, NBPF1, SUCO, CERS6, EDEM3, SS18L1, ANO6, TPM3, SLC19A2, RNF139, CX3CL1, BAG3, MRPS30, PLPP5, UBE2I, ADNP, MORF4L2, RPL6, HELZ2, PDGFA, LLGL2, CXXC5, SUB1, SUN1, DNAJA4, RPS7, COL2A1, PWWP3A, LONRF2, GFPT1, BDH2, AEN, MAML2, ZNF217, FKBP4, UBC, PARD6B, IRX2, TLE4, RPL5, GLUL, SLC4A7, NNMT, DDX42, TFAP2C, KDM5B, TANC2, MXD1, SELENOW, EHF, H2AJ, TPD52L2, ACTN4, IRF2BP2, TNIK, CD69, ZNF587, TMEM183A, CCND1, ZNF707, DDHD2, PPFIA1, STARD10, SERPINH1, SYT7, HSPB1, ARMCX3, OCLN, C3orf52, MAP4K3, FILIP1L, PRSS23, MAP7, PAWR, PFDN4, UBALD1, MBOAT7, UGCG, RAB11FIP1, CPEB4, SHC1, STBD1, GASK1B, EIF3L, SH3BP2, UBE2H, SEMA3B, MYBPC1, IFI16, ASH2L, ACTG1, TGIF1, AK5, COX6C, TNF, ZFP36L2, C6orf141, NTN4, NABP1, ANKRD50, RNF103, RAE1, TAF4, TFAP2B, TM4SF18, PKNOX1, THBS1

Column: can-24-3023_supplementary_table_6_suppst6.xlsx-S6H-Ensembl; can-24-3023_supplementary_table_6_suppst6.xlsx-S6H-HGNC; can-24-3023_supplementary_table_6_suppst6.xlsx-S6H-HGNC_Unique
Genes (356): RNPEP, FKBP4, HSD17B10, MRPS6, KRT18, AR, TTYH1, VPS28, TMSB10, H3-3A, LYPLA2, LTAP1, PSMG3, PPDPF, MORN2, GLO1, TOMM5, PFDN2, PSMA6, NDUFA3, SF3B6, MRPS15, SMARCE1, ERH, CETN2, H2AC25, AREG, PSMC4, PIGR, ANXA5, NDUFB2, UQCRQ, SUMO2, OCIAD2, PDCD10, FAM3B, SSU72, VDAC1, CISD3, ATP5MK, NDUFV2, CHMP4B, CCT5, TMEM160, TSTD1, UQCRB, PPIA, FOXP4, TMEM183A, POLR2H, NUPR1, CALM3, TBCB, MTA1, VPS72, MAP1LC3A, NDUFS6, SNRPG, ARF5, POLR2L, UBL5, COPS6, CXCL17, ATP5PF, CMC1, MDH2, AKR1A1, KRT10, VIM, NUDT5, ADRM1, COXFA4, SH3BGRL3, CAPZB, ATP5F1E, STX6, STMN1, SRP9, STAU1, AURKAIP1, MRPL41, NDUFA5, CKS1B, CBX3, FDPS, POLR2I, FKBP3, COX20, OAZ1, PAFAH1B3, RNF181, SPDEF, SNX3, PSMB3, UQCR11, HINT2, RSU1, ELOB, MIF, CXCL2, PRXL2A, VCF2, TALDO1, GCSH, TCEAL8, GGCT, GFUS, LSM3, GTF3C6, AP2M1, COMTD1, TIMM17A, NUDT1, PSMC1, NARS1, C1orf122, ATP5ME, FYTTD1, TXNDC17, TXNL4A, CD163L1, ABHD11, GALE, PSMA7, CRYAB, PEPD, AP1S1, UQCRFS1, RHOA, COX6B1, SELENOW, COX8A, ATP6V0E1, ARPC5, RTL8A, RALY, RAB2A, ZNHIT1, VAMP8, USF2, CNIH4, TCP1, NTAN1, NUDC, STOML2, GNB1, NDRG2, PCSK1N, ABRACL, BUD31, KIT, IL6ST, H1-2, TIMM13, NEDD8, NHERF1, LAMTOR2, SMS, UBE2I, SCP2, UFC1, FH, PRDX1, ENAH, GUK1, EIF3H, SFRP1, ATP5F1B, MLF1, LMTK3, SSNA1, BET1, PPP1CA, OST4, DYNLRB1, TPI1, GNG5, SEM1, TMEM141, ELOC, TSEN34, SNRPE, TAF10, NAGK, MRPL14, CORO1B, TPD52, GLRX3, SLC50A1, CAPNS1, SSR4, TIPRL, PPCS, DHCR24, SNRPC, MT1X, HMGB3, COA6, TXN, PTGES3, CCL28, ROPN1B, PDAP1, FSCN1, COX7B, MYL12B, NUPR2, ECH1, MAL2, PPP1R14B, TMEM147, ACAT2, PSMD2, CX3CL1, G6PD, STUB1, SERF2, MRPL36, C18orf32, KRTCAP2, YBX1, ARF1, NAA10, HEBP2, ATP5F1C, HLA-A, SERINC2, BRI3, PRDX6, ATP5PD, MGST1, NDUFA1, GPX4, RAC1, LSM4, NDUFB11, SQLE, NIPSNAP2, PSMD13, CPNE1, LAMTOR5, PSMD3, SCGB1D2, RAB18, JPT1, PSMA2, RAB25, RBX1, NAA20, B2M, YWHAQ, RNF187, ATP6V1F, ACAA1, MARCKSL1, PMVK, ATP5MF, RNF7, AP2S1, CCT6A, URM1, GTF2H5, NDUFB4, MYL6, PSMB4, TAF11, SLC25A5, ARPC3, MVD, EBNA1BP2, H2AZ2, MTCH2, FIS1, UQCC2, NDUFA8, RAB13, RABAC1, NDUFS8, UQCRH, NPC2, PGLS, PUF60, CRAT, MRPL51, LAGE3, BBLN, TAGLN2, STMP1, PSMB2, CSNK2B, NDUFA11, RAN, MDK, MRPL19, YWHAB, SRP54, ATP6V1G1, BRK1, LYPLA1, MICOS10, RBM8A, MMP7, PHPT1, NDUFAF6, BNIP3, CAVIN1, SEC61B, GNB2, KRT8, HOMER3, PFN1, UBE2M, GAPDH, MRPL9, FDFT1, ZNF428, PRDX5, FOLR1, IDH1, ATP5MJ, TPM3, PPP1R35, DSTN, DYNLT1, PDRG1, QPRT, PSMB7, PARK7, SERHL2, ENY2, GSTA4, ARPC1A, RAB5IF, NIT2, NECAB3, COX17, SAA1, MRPL13, JTB, NDUFC1, METTL9, CSTB, PSMD8, DPY30, RAB4A, DAP, VBP1, SDHC, MPC1, SNORC, SMAP1, TSPAN13, GDI2, COMMD3, CDC42, SHARPIN
